Gene lists read by software from the paper's tables and supplementary files (Rummagene). Names were converted to human gene symbols, whatever the organism studied; row order is not kept.

Genes (11): CASKIN2 HMGCL JADE2 LEKR1 NCOA1 PACRG POGLUT3 PPM1F RAB6A RANBP17 SMARCC1
Column: oncotarget-08-34961.nxml--Original_Gene
Caption: Of the 32 significantly differentially expressed circRNAs, **1**  The twelve significantly upregulated circRNAs linked to resistance to ALV-J induced tumor formation in chickensJADE2LEKR1UbINCOA1KDELC2PPM1FRAB6ACASKIN2RANBP17PACRGHMGCLSMARCC1

Paper: PMC5471026
